Paper: PMC7890050
Gene lists read by software from the paper's tables and supplementary files (Rummagene). Names were converted to human gene symbols, whatever the organism studied; row order is not kept.

Column: 41408_2021_Article_427.nxml--Gene
Caption: We detected unintentional small errors in three columns in Table **1**  Clonal hematopoiesis mutations discovered in the studyGNASTET2CBLDNMT3ATP53ASXL1LAMB4PIGASTAG2
Genes (9): ASXL1 CBL DNMT3A GNAS LAMB4 PIGA STAG2 TET2 TP53
